Paper: PMC10565349
Gene lists read by software from the paper's tables and supplementary files (Rummagene). Names were converted to human gene symbols, whatever the organism studied; row order is not kept.

Column: Table_1.xlsx-Table_S14-gene
Caption: Click here for additional data file
Genes (982): AADACL3 ABCC5 ABHD8 ABI3BP ABLIM2 ACP3 ADAM12 ADAMTS13 ADAMTS14 ADAMTS17 ADAMTS18 ADAMTS19 ADAMTS8 ADAMTS9 ADCY10 ADCY8 ADCYAP1R1 ADGRE1 ADGRL2 ADGRV1 ADIPOR2 ADNP ADORA1 ADRA1A AFF1 AGAP1 AGBL1 AGBL4 AIFM3 AK5 AKAP6 AKAP7 AKIP1 AKNAD1 AKR1C2 AKR1C3 AKR1E2 ALDH1A2 ALK ALX4 AMBP ANK2 ANK3 ANKRD34B ANKRD44 ANKRD7 ANKS4B ANO2 AOC1 AP2A2 AP3B1 APBA1 API5 APP ARHGAP18 ARHGAP26 ARHGEF3 ARHGEF40 ARMC3 ARMC8 ARNT2 ARRDC4 ASAP1 ASB3 ASTN2 ATF6 ATG4C ATP11A ATP1A1 ATP2B2 ATRNL1 AUH AUTS2 AXDND1 B3GALT5 B4GALT1 BANK1 BASP1 BBS9 BCAS3 BCL2L14 BCL6 BDNF BICD2 BMP8A BMS1 BNC2 BPIFB1 BPNT2 BRINP1 BRINP3 BRWD1 BTBD9 C10orf90 C18orf63 C1orf141 C2orf69 C6orf118 C7orf57 C8orf34 CAB39 CACHD1 CACNA1A CACNA1D CACNA1S CACNA2D1 CACNA2D3 CACNG8 CACUL1 CADM1 CADM2 CADPS2 CALML3 CALN1 CAMK1D CAMK2B CAMK2D CAMSAP3 CAND2 CAPN8 CAPZB CATSPERT CC2D2A CCDC180 CCDC198 CCDC3 CCDC39 CCDC80 CCM2L CCNJL CD177 CD200R1L CD226 CDC42EP3 CDCA7 CDCA7L CDH11 CDH15 CDH20 CDH26 CDH4 CDIN1 CDK20 CDK8 CDX1 CDYL CELF2 CENPN CEP112 CEP55 CHCHD3 CHRM3 CHRNA4 CHST1 CLASP1 CLIC6 CLYBL CMTM5 CMTM8 CNIH3 CNN2 CNOT4 CNST CNTN5 CNTNAP1 CNTNAP2 CNTNAP4 CNTNAP5 COBL COL14A1 COL21A1 COL23A1 COL25A1 COL3A1 COL4A1 COL4A3 COL4A4 COL5A1 COL5A3 COL9A1 COLEC12 COLQ COMMD3 CPAMD8 CPM CPNE4 CPSF4L CPXM2 CRACD CREB5 CRPPA CRTC3 CSK CSMD1 CSMD2 CSMD3 CSNK1G2 CSTPP1 CTAGE1 CTIF CTLA4 CTNNA2 CTNNA3 CTSZ CTTNBP2 CTXND1 CUBN CWC15 CWH43 CYP3A43 CYP46A1 CYP7B1 DAB1 DAD1 DAP DAP3 DBH DCAKD DCDC1 DCDC2 DCDC2C DCLRE1A DDX47 DDX59 DDX60 DENND2B DENND2C DGCR6L DGKB DHX32 DHX38 DISC1 DKK3 DLC1 DLEU7 DLGAP1 DLGAP2 DNAH1 DNAH11 DNAH17 DNAH9 DNAI3 DNAI4 DNM1 DNM3 DOCK1 DOCK10 DOCK2 DOCK4 DPF3 DPP10 DPP6 DPY30 DPYS DRC11L DRC8 DRC9 DROSHA DSCAM DST DTWD1 DUSP5 DYNC1H1 DYNC1I1 EBF2 ECT2L EEF1AKMT2 EFCAB11 EFNA5 EGFLAM EGLN3 EID2 EIF4E3 ELFN1 ENTREP2 EPHA3 ERBB3 ERBB4 ERC1 EVA1C EVC EXOC3 EXOC4 EXPH5 EXTL3 FADS6 FAM107B FAM110A FAM114A1 FAM135B FAM163A FAM20B FAM3B FAM81A FARP1 FARS2 FAT3 FAT4 FBN2 FBXL7 FBXW4 FCHO1 FCN2 FCRL5 FEZF2 FGD4 FGF14 FGF22 FHDC1 FHIT FHOD3 FIBCD1 FKBP15 FLVCR2 FMN1 FMN2 FMNL2 FMO3 FMOD FNDC3B FOXK2 FOXN3 FOXO6 FOXP4 FRMD3 FRMD4A FRMD6 FRY FSCB FSIP1 FSTL4 FTMT FTO FUT2 GABBR2 GABRA2 GALNT14 GALNTL6 GALR1 GATA3 GBE1 GCNT1 GCSAML GDAP2 GDPGP1 GFI1B GFRA2 GGT5 GIPC2 GLT1D1 GMDS GMPR GNG7 GNGT1 GNPDA1 GPHN GPR75-ASB3 GREM2 GRIA4 GRID2 GRIN2A GRIN3A GRIP1 GRM5 GRM7 GSDME GSE1 HABP2 HBS1L HDAC3 HDAC9 HEATR6 HECW1 HERC3 HGF HHAT HIBCH HIF1AN HIVEP3 HLA-DQB3 HLF HMGCLL1 HOXB8 HPCAL1 HPSE HS3ST3A1 HSF2BP HSP90AA1 HTR2A ICA1L IDE IGDCC4 IGF1R IGF2BP2 IGSF21 IGSF9B IL17RC IL19 IL1RAP IL22RA1 ILKAP IMPDH1 INPP4B INPP5D INTS6 IQUB IRAG1 IRAG2 IRF8 ISM1 ITFG1 ITGA11 ITPR1 JAKMIP3 JMY JPH3 KALRN KAZN KCNA2 KCNC2 KCNH5 KCNIP1 KCNJ6 KCNMA1 KCNQ1 KCNQ2 KCTD12 KDM4C KDM8 KIAA0232 KIAA0930 KIAA1549 KIAA1755 KIF12 KIF16B KIRREL3 KLF13 KLF14 KLF3 KLHDC4 KLHL1 KLHL14 KLHL32 KLHL8 KMT5C KNDC1 KPTN KRT77 KRT78 KRTAP19-2 KTN1 L3MBTL4 LAMA2 LARS2 LCOR LCP2 LDB2 LDLRAD4 LEKR1 LEPR LGALS2 LGR5 LHFPL2 LHFPL3 LIG4 LIMA1 LINGO2 LIPC LMF1 LMNB1 LMO1 LMX1B LOC105379561 LPP LRAT LRBA LRG1 LRP1B LRP8 LRRC38 LRRC4C LSM5 LTBP1 LTF LYAR LYN LYPD6B MAGI2 MALRD1 MAMSTR MANBA MAP3K19 MAP4K4 MAPK4 MAVS MCC MCF2L MCF2L2 MCM6 MCTP1 MCTP2 ME2 ME3 MED12L MED16 MED24 METTL17 MFSD6 MGAT5 MGAT5B MGLL MICAL2 MICAL3 MINDY3 MINDY4B MKI67 MKLN1 MLIP MLXIPL MMP20 MNS1 MPP7 MPRIP MPST MRAP2 MRGPRE MROH9 MRPL3 MSRA MSRB1 MTAP MTTP MUC12 MYBPC1 MYBPHL MYH11 MYL10 MYO15B MYO18B MYO6 NACA2 NADSYN1 NANOS3 NANP NATD1 NAV2 NAV3 NBEA NCBP3 NCEH1 NCMAP NCOA7 NDRG2 NDUFA8 NELL1 NEO1 NEU2 NFATC2 NFIA NFIB NHLRC2 NIBAN1 NID2 NIPAL2 NLGN1 NLRP3 NLRP5 NMU NOS1 NOS2 NOVA2 NOX3 NPAS3 NPEPL1 NPR3 NPY NPY2R NR2C2 NR3C1 NR3C2 NR4A1 NR5A2 NRG2 NRG3 NRP2 NRXN1 NRXN3 NSG2 NT5M NTM NTN1 NTN5 NTNG1 NTRK2 NTRK3 NTSR1 NUBPL NUDT2 NUSAP1 NXPE2 NXPH1 OAT OLFM3 OLFM4 ONECUT2 OPCML OPN3 OR10G3 OR10W1 OR2J2 OR2V2 OR8D4 OTOG OTUD7B OVCH1 OVOL2 PACRG PAG1 PAK5 PALB2 PALLD PALM PALM2AKAP2 PAOX PAPPA2 PARD3B PARM1 PARPBP PASK PATE3 PAX2 PBX1 PCDH7 PCLO PCP4 PCSK5 PCSK9 PCTP PDE10A PDE11A PDE1C PDE4D PDE8A PDE9A PDXK PDZD2 PEX14 PGAP6 PGBD5 PGCKA1 PGM1 PGM2 PHACTR1 PHACTR3 PHLDA2 PHLDB2 PHRF1 PI16 PID1 PIK3C2G PIK3R1 PIP4K2A PITPNM3 PKHD1 PLA2G3 PLA2G4A PLCG2 PLCL1 PLCXD2 PLEKHA2 PLEKHG1 PLPPR5 PLSCR5 PLVAP PLXDC2 PLXNA4 PNN PNP POLR2M POR PPM1H PPP1R2 PPP4R4 PRB1 PRDM16 PRDM2 PRELID2 PREP PREX2 PRICKLE2 PRKAG2 PRKCA PRKCB PRKCI PRKCQ PRKD1 PRKG1 PRKN PROK2 PROSER2 PRR16 PRR27 PRSS27 PSMA5 PSME4 PTGER3 PTN PTPN3 PTPN5 PTPRD PTPRE PTPRG PTPRK PTPRN2 PTPRS PTPRT PUM3 PUS7 PYGB QRFPR QTMAN QTRT2 RAB3GAP1 RAE1 RAI14 RALGDS RAP1A RAP1GAP2 RASEF RASGRP3 RBFOX1 RBM25 RBMS3 REEP6 RERE RERGL REV3L RHOBTB1 RIC3 RIMBP2 RIMS3 RIPOR3 RNF220 ROBO1 ROBO2 ROBO4 RORA RPH3A RSRC1 RUNX1 RYR2 RYR3 SAMD5 SASH1 SATB1 SATB2 SAXO3 SBF2 SCAND3 SCG5 SCGB1A1 SCN9A SCYL2 SDK1 SDK2 SDR42E2 SEC61G SEMA4D SEMA5A SEMA6B SESN1 SESTD1 SGCG SGCZ SGSM1 SH3D19 SH3RF3 SHC4 SHLD1 SIAH2 SIAH3 SIGLEC8 SLC10A7 SLC14A1 SLC14A2 SLC17A6 SLC17A8 SLC1A2 SLC24A2 SLC24A3 SLC25A26 SLC25A52 SLC26A11 SLC29A4 SLC2A2 SLC2A5 SLC30A10 SLC35C1 SLC35F3 SLC37A1 SLC39A11 SLC44A5 SLC67A1 SLC6A20 SLC6A5 SLC9A1 SLC9A3 SLCO1B1 SLCO3A1 SLFN12 SLIT3 SLMAP SMG7 SMIM12 SNRPN SNTG1 SORCS2 SOS1 SPA17 SPAG17 SPATA18 SPECC1L SPEF2 SPMIP2 SPOCK2 SPSB1 SPTSSB SSX2IP ST6GALNAC3 ST8SIA2 STAC2 STAT4 STC1 STC2 STIM1 STK25 STK39 STRN STXBP1 SUCLG2 SULT4A1 SUMF1 SUOX SYK SYNPO2 SYT6 TAAR6 TAC1 TACC1 TACR1 TAF3 TANC2 TARBP1 TBC1D5 TBCE TCEANC2 TCERG1L TCF20 TDRD5 TDRD6 TECPR2 TEK TENM3 TENM4 TENT5A TEX26 TFAP2A TFIP11 TFRC TGFBR3 TGM3 THSD4 THSD7B TIAL1 TIAM1 TIE1 TLE1 TM9SF2 TMEFF2 TMEM132D TMEM14C TMEM192 TMEM207 TMEM260 TMEM270 TMEM41B TMEM63C TMOD2 TMPRSS15 TMTC2 TNFRSF10A TNIK TNR TNS1 TOM1L1 TOP1MT TOPAZ1 TOR2A TPCN2 TPM4 TPST2 TRAP1 TRAPPC11 TRDN TRIM48 TRIML1 TRIO TRMT1L TRNT1 TRPC4 TSHZ3 TSPAN13 TSPAN18 TTC23L TTC39B TTLL5 TTN TTPAL TUSC1 TUSC3 TVP23A TYMP UBALD2 UBE2E3 UBE2T UBE2W UBXN2B UHRF1 ULK4 UNC5A UNC5C UQCRFS1 USH1C USH2A USP10 USP35 USP8 UTRN VAV2 VAV3 VAX2 VGLL4 VIPR1 VNN1 VPS13A VPS26C VWA5A WASF3 WDPCP WDR45B WHRN WLS WNT2 WWOX WWTR1 XIRP2 XRN1 ZBTB16 ZBTB7C ZC3H3 ZDHHC7 ZFP37 ZFP57 ZFP62 ZFP64 ZFPM1 ZHX2 ZNF19 ZNF219 ZNF276 ZNF282 ZNF354A ZNF398 ZNF423 ZNF521 ZNF528 ZNF574 ZNF618 ZNF649 ZNF695 ZNF804A ZNF92
